Paper: PMC11297215
Gene lists read by software from the paper's tables and supplementary files (Rummagene). Names were converted to human gene symbols, whatever the organism studied; row order is not kept.

Column: 42003_2024_6640_MOESM2_ESM.pdf-42-amp23-F
Genes (6): KRAS, LZTR1, NRAS, PTPN11, RAF1, SOS1
